Source: Rummagene, which extracts columns of genes from supplementary tables. Genes are given as human symbols even where the study used another organism, and not in the table's order.

Genes (39): ABCD1 ARHGAP4 ASMTL ATP6AP2 CA5B CD99 CITED1 CXorf38 DHRSX EIF2S3 FAM3A FOXO4 G6PD GCNA HCFC1 IDH3G IKBKG IRAK1 L1CAM MED14 OFD1 PDK3 PIN4 PIR PLCXD1 PLS3 PLXNB3 POLA1 PPP2R3B PRPS2 PUDP RAB9A RPS4X SAT1 SLC25A6 SOX3 SYTL4 TAF1 ZFX
Column: pone.0050233.s007.xls-Sheet1-Gene_name
Caption: and quality of bisulfite sequence (average bisulfite conversion efficiency of 99.81%) for the validation (**Table S3**)  Summary of clonal bisulfite sequencing data from 81 data sets encompassing 34 CpG islands on the human X chromosome. This table summarises the clonal bisulfite sequencing data for the 81 data sets amplifying the 34 CpG islands selected on the human X chromosome for analysis. For each amplicon the table gives the evolutionary stratum within which the CpG island being assayed lies, the official HGNC unique gene symbol for the gene or genes associated with the island and a description of the gene itself and its reported X chromosome inactivation status as described in reference 45. Data are given for the length of the CpG island in bp. Amplicon length, coordinates and the sequences of the primers used to amplify each amplicon are given. Counts are given for the number of CpG dinucleotides and CpH (CpA/CpT/CpC) dinucleotides in each amplicon. The number of sequencing reads analysed per amplicon is recorded alongwith the number of individual molecules analysed. The average number of molecules analysed per region is given as 65. The total number of cytosines analysed within the context of a CpG dinucleotide is calculated (the number of CpGs in the amplicon×the number of molecules analysed). The total number of bisulfite converted cytosines (in the context of either CpA, CpT or CpC) and the number of unconverted cytosines are given. The percentage of unconverted cytosines (in a CpA, CpT or CpC context) is calculated. The bisulfite efficiency is expressed as a percentage. The average bisulfite conversion efficiency across all 81 data sets is 99.81%.(XLS)  Click here for additional data file

Genes (8): CXorf58 ERCC6L FANCB FOXO4 MED14 PLCXD1 POLA1 SAT1
Column: pone.0050233.s007.xls-Sheet1-MeDIP-seq_check

Genes (30): ABCD1 ARHGAP4 ASMTL ATP6AP2 CA5B CD99 EIF2S3 FOXO4 G6PD GCNA HCFC1 IKBKG IRAK1 L1CAM MED14 OFD1 PIN4 PIR PLCXD1 PLS3 POLA1 PPP2R3B PRPS2 RAB9A RPS4X SAT1 SLC25A6 SOX3 SYTL4 ZFX
Column: pone.0050233.s007.xls-Sheet2-Unnamed_1

Genes (26): ARHGAP4 ATP6AP2 CA5B CD99 CXorf38 DIAPH2 EIF2S3 FOXO4 GCNA IRAK1 KDM5C MED14 PIN4 PLCXD1 PLS3 PLXNA3 POLA1 PPP2R3B PRPS2 RAB9A RPS4X SAT1 SLC25A6 SOX3 SYTL4 ZFX
Column: pone.0050233.s007.xls-Table_S3-Unnamed_2

Genes (17): ARHGAP4 ATP6AP2 DIAPH2 FOXO4 GCNA IRAK1 KDM5C MED14 PLS3 PLXNA3 POLA1 RAB9A RPS4X SAT1 SOX3 SYTL4 ZFX
Column: pone.0050233.s008.xlsx-Sheet1-Unnamed_16; pone.0050233.s008.xlsx-Sheet1-Unnamed_23
Caption: All overlapping loci on the X chromosome from the different methods were then compared (**Table S4**)  Comparison of methylation levels between bisulfite sequencing, HumanMethylation 450K and MeDIP-seq data for GM01240 and GM01247 using an interval-based approach. The HGNC unique gene symbol for the gene associated with the CpG island being assayed is given. Two gene names separated by “/” indicate two genes share the island. “XY only” indicates that there are data for sample GM01247 only. “XX” only indicates that there are data for sample GM01240 only. The coordinates on the X chromosome (GRCh37) for each individual CpG analysed by bisulfite sequencing with the percentage methylation determined by MethTools analysis of the bisulfite sequencing data are given. For the bisulfite sequencing, the methylation levels for each individual CpG site assayed were classified as low, medium or high based on the output from MethTools with low, medium or high defined as: low (L), methylation level less than 20%; medium (M), methylation level greater than or equal to 20% and less than 70%) and high (H), methylation level greater than or equal to 70%. The bisulfite sequencing data were considered to be the gold standard. The exact values used for the boundaries for the HumanMethylation 450K and MEDIPs data were found iteratively by treating the bisulfite sequencing estimated methylation level as the “true” methylation level and comparing all possible combinations of boundaries programmatically to maximise the number of correctly classified overlapping CpG sites and minimise the number of incorrectly classified overlapping CpG sites between the two datasets. For the HumanMethylation 450K methylation levels were defined as low (L), average-beta value of less than 0.21; medium (M), average-beta value of greater than or equal to 0.21 and less than 0.57, and high (H), average-beta value of greater than or equal to 0.57. For MEDIPS, methylation levels were classified as low, medium or high defined as low (L), MEDIPS score of less than 280; medium (M), MEDIPS score of greater than or equal to 280 and less than 410, and high (H), MEDIPS score of greater than or equal to 410The coordinate on the X chromosome (GRCh37) and name (supplied by Illumina) of the individual probe from the HumanMethylation450 array used in the analysis are given. The average beta-value of each probe (scaled from 0 to 1) as calculated by Genome Studio represents the methylation level for each probe from the HumanMethylation 450K. The coordinates on the X chromosome (GRCh37) of the window of MeDIP-seq data analysed by MEDIPS are given, with the MEDIPS score as a measure of the methylation level. The coordinate on the X chromosome (GRCh37) and name (supplied by Illumina) of the individual probe from the HumanMethylation450 array used in the analysis are given. The average beta-value of each probe (scaled from 0 to 1) as calculated by Genome Studio represents the methylation level for each probe from [...]

Paper: PMC3510246
